Source: Rummagene, which extracts columns of genes from supplementary tables. Genes are given as human symbols even where the study used another organism, and not in the table's order.

Genes (6): CXCL10, IL10, IL13, IL1B, IL4, IL6
Column: ijms-23-01566.nxml--Cytokines_Reference

Paper: PMC8835883
